Gene lists read by software from the paper's tables and supplementary files (Rummagene). Names were converted to human gene symbols, whatever the organism studied; row order is not kept.

Genes (239): SH2D4A, HOXB1, NRARP, MED13L, MOB3A, IER3, HNRNPA1, IL3, LINGO3, KAT6A, CDKN1A, SNED1, SERINC5, DGKA, GPR68, ZNF668, ALPP, PRCD, CCDC9B, PTGFRN, DOK4, LGR6, PDZD2, SIK3, PRSS23, SORBS1, CHI3L2, EFCC1, RORA, MTSS1, USP12, LMNA, CNTNAP2, PIK3R5, MCPH1, TOMM20, TLCD5, ITGAL, ZFYVE21, FBRS, PRRC2B, EML4, BCL7A, SGIP1, ADORA2B, AKT3, FUT5, GPSM3, ADRA2A, IFT172, OR6C4, GFI1, HOXA7, AHDC1, SEMA4A, PRDM15, RNF44, CACNA1C, TBC1D19, HDGF, NWD1, SMIM3, PIK3R1, ST6GAL2, TRIM14, KBTBD13, HS6ST1, CLDND1, SORL1, TIFAB, RASL12, EDN2, EPB41L3, ADCY9, CAPN8, NFE2L2, ZC3H3, CRTAC1, MAS1L, MPRIP, NDUFS5, RYBP, MOB3B, TSHR, UXS1, SKI, SINHCAF, HIVEP3, ZMIZ1, TPRA1, KCNQ1, RECQL5, MYO1G, CLASP1, PSPH, SEMA7A, SACK1G, CARS2, PLB1, PRX, RCAN1, PCDH9, FURIN, ANPEP, CLEC16A, SLC24A3, ZFHX3, QSER1, SLC44A1, GPR55, ZFPM1, MCF2L, SCMH1, CELF1, CDKN2C, PLAGL1, HNRNPF, TIE1, XYLT1, HAP1, LY86, RALA, CAPN3, GPX1, NKX2-3, LRRC32, TMEM184B, ALPG, PPP1R15A, PMEPA1, F2RL3, ACTRT2, RUNX1, LRP5, ASB7, ST3GAL1, IQSEC1, EEIG1, CRTC1, TOLLIP, RPS6KA1, AVPR1B, NPPA, TPST1, IRF2BPL, ITPK1, POLK, PRG2, MINK1, ATP9A, SPN, FAM222B, RARA, ZNF395, TNFRSF1B, CAPZB, NRROS, CACNA1D, PTGDR2, DUSP4, CDH23, SYT2, PLEKHF1, TSPAN4, MIDEAS, ARRB1, ARID5B, KLHDC8B, CUX1, KLF6, SPSB1, MAG, FGF23, SRM, SIN3B, IMMP2L, RET, TIAM2, SHANK1, VARS1, AHRR, MAN2B1, CUTA, RB1, DMTN, ARHGEF3, YWHAQ, MGAT3, ETS2, RELL1, RHOG, CHLSN, ARMC7, HTT, ADARB1, HIC1, GNA12, TMEM51, MATR3, LPCAT1, TDRD9, HUS1, FOXP4, CCDC88C, RMND5A, TECPR2, PRKG2, PPARGC1B, PRDM10, F2, INSIG1, TERT, ATOH8, NTHL1, LST1, SMAD6, SUSD6, ZNF385D, CSRNP1, CPOX, GPR15, TRIO, GP5, PAFAH1B1, SLC18A2, JAML, LARP4B, EDC3, FAM111B, MTURN, STXBP4, PSEN2, ITGA2B, XXYLT1, JMJD8, STXBP2, CXXC5, RUNX3, TCEA3
Column: 12885_2020_7368_MOESM1_ESM.xlsx-Supplementary_Table_3-Unnamed_2
Caption: from TCGA. The sample size for each cancer type is summarized in Supplementary Table **1**  Additional file 1: Table S1. The sample size for each cancer from TCGA. Table S2. A collection of candidate blood-based methylations at CpG sites reported from five previous epigenome wide association studies. Table S3. A list of 374 candidate blood-based methylation CpG sites and genes identified from both discovery and replication studies at an adjusted P < 0.05. Table S4. Associations between smoking-associated mutational signature and expression of candidate genes for each cancer type (P < 0.05). Table S5. Associations between tobacco smoking and expression of candidate genes and as methylation of candidate CpG sites. Table S6. Association of expression of candidate genes and their isoforms with methylation at each CpG site. Table S7. Correlation between expressions of AHRR and its isoforms. Table S8. Cox regression analysis between gene expression and overall survival in lung cancer patients. Table S9. Associations between smoking-associated mutational signature and predicted neoantigen load for each cancer type

Genes (229): RPS6KA1, PIK3R1, JAML, MED13L, SEMA4A, ARRB1, HUS1, TSHR, EEIG1, IMMP2L, PMEPA1, ANPEP, CRTC1, RUNX3, NFE2L2, MOB3B, CACNA1D, SCMH1, ST3GAL1, ASB7, GPR68, CELF1, FUT5, HAP1, PTGFRN, NDUFS5, KLHDC8B, DUSP4, STXBP4, CRTAC1, HDGF, PRG2, FGF23, TLCD5, XXYLT1, TECPR2, CIRBP, FAM111B, ZNF668, CLEC16A, IQSEC1, MOB3A, MINK1, GPR55, GPX1, NTHL1, PSEN2, CAPN3, ITPK1, QSER1, PLB1, JMJD8, HOXA7, F2, PSPH, MAS1L, KCNQ1, SHANK1, AKT3, KBTBD13, RARA, MGAT3, MTURN, GPSM3, SMIM3, CSRNP1, CHLSN, SPN, GFI1, TBC1D19, NRROS, CDKN1A, SKI, IRF2BPL, HNRNPF, CDKN2C, EML4, NWD1, MTSS1, LRP5, SYT2, CXXC5, LRRC32, MAG, RB1, CLDND1, PDZD2, ZNF395, RNF44, GNA12, KLF6, CACNA1C, HIC1, POLK, TIE1, CARS2, LPCAT1, CPOX, TMEM184B, PRDM15, ATP9A, PPP1R15A, EDC3, ZFPM1, TPST1, RYBP, SINHCAF, IFT172, TOLLIP, YWHAQ, RASL12, ZFHX3, ZMIZ1, PRSS23, MPRIP, ITGA2B, MYO1G, TOMM20, TSPAN4, SIN3B, PCDH9, PRDM10, SORL1, AHDC1, RALA, DGKA, TIFAB, RECQL5, KAT6A, SLC44A1, SRP14, LMNA, HIVEP3, FOXP4, RET, PIK3R5, TMEM51, MATR3, ZC3H3, IER3, DMTN, MCPH1, TRIM14, HNRNPA1, AVPR1B, TERT, PTGDR2, PRKG2, ADRA2A, LARP4B, CNTNAP2, CAPN8, TRIO, ADORA2B, TPRA1, MCF2L, SIK3, SPSB1, RCAN1, STXBP2, SLC24A3, XYLT1, CDH23, CCDC88C, HTT, SH2D4A, GPR15, BCL7A, NPPA, LGR6, LST1, HS6ST1, RHOG, LY86, MIDEAS, PRRC2B, SEMA7A, CUTA, FBRS, ADARB1, ADCY9, DOK4, GNG12, NRARP, ATOH8, VARS1, SNED1, RORA, GP5, TDRD9, ZFYVE21, ZNF385D, SORBS1, USP12, F2RL3, RUNX1, UXS1, RMND5A, SGIP1, SERINC5, ARHGEF3, CLASP1, MAN2B1, PLEKHF1, INSIG1, TCEA3, TIAM2, TNFRSF1B, SACK1G, SMAD6, EPB41L3, ETS2, ALPP, PPARGC1B, FAM222B, PAFAH1B1, CAPZB, HOXB1, CUX1, EFCC1, SUSD6, ARID5B, SLC18A2, CCDC9B, ARMC7, AHRR, FURIN, SRM, PLAGL1
Column: 12885_2020_7368_MOESM1_ESM.xlsx-Supplementary_Table_4-Unnamed_1

Genes (7): NWD1, RPS6KA1, GPR15, AHRR, KAZN, CAPN8, HDGF
Column: 12885_2020_7368_MOESM1_ESM.xlsx-Supplementary_Table_6-Supplementary_Table_6_Association_of_expression_of_candidate_genes_and_their_isoforms_with_methylation_at_each_CpG_site

Genes (5): AHRR, HDGF, CAPN8, RPS6KA1, GPR15
Column: 12885_2020_7368_MOESM1_ESM.xlsx-Supplementary_Table_8-Supplementary_Table_8_Cox_regression_analysis_of_the_associations_between_gene_expression_and_overall_survival_in_lung_cancer_patients; 12885_2020_Article_7368.nxml--Gene

Genes (11): SINHCAF, HDGF, AHRR, RMND5A, ARRB1, KCNQ1, SLC44A1, CAPN8, NWD1, RPS6KA1, RHOG
Column: 12885_2020_Article_7368.nxml--Cancer_type
Caption: AHRR, GPR15 and HDGF with a P = 6.9 × 10− 5, P = **2**  The direct effects of tobacco smoking, as well as the causal mediation (indirect) effects via gene expression, on the mutational signature in lung adenocarcinoma (P < 0.05)LowerAHRRADETotal EffectPropCAPN8GPR15HDGFRPS6KA1

Paper: PMC7488848
